Gene lists read by software from the paper's tables and supplementary files (Rummagene). Names were converted to human gene symbols, whatever the organism studied; row order is not kept.

Genes (1956): LMNA, TUBB4B, PSMA5, FKBP15, SULF1, ARSA, GOLIM4, PEX11B, TOR1A, RPS9, TUBB8, SNU13, RAB10, ALG2, GSTO1, TLN1, PMPCB, NSUN2, RACK1, HEBP2, SERPINB7, P3H2, ATP11B, EIF3H, NFIX, AP2B1, SUCLG2, SLC8A1, RHOA, STX7, NSDHL, GIGYF2, EIF4A2, SRP68, SYPL1, ACSL1, MESD, THOP1, MGST3, ILF2, RPL22, GRSF1, CPQ, PDCD6, MSI2, SLC25A5, CHCHD3, TECR, NCLN, RBM39, KRT18, FBN1, DPP3, HSPG2, BANF1, GNS, MT-CO2, VPS26A, PUF60, LRRC1, DPP7, UBA3, WDR18, GNB4, PI16, PRKDC, SERPINE1, APEX1, TUBB2A, RHOG, NID1, MEAK7, RAN, CAVIN3, RRAS, ULBP2, PCBP1, CLIC4, RPS4X, HADHA, FYN, CTSK, RPL37A, RAB18, GNB2, ANXA7, ARPC3, FTL, TUBB3, AARS1, VIM, ECM1, KIDINS220, GOT2, EMC1, PABPC1, KPNA2, FLNC, CAPN5, EIF4G1, APOOL, H1-5, FKBP2, POR, CAPN1, SCP2, GSTK1, IFI16, HGS, TMCO1, TTLL12, TUBB, AP1G1, HNRNPF, CDC37, SEC23IP, RPL18A, GLG1, RCN2, CFL2, TUFM, TSLIG3B, MTAP, CORO1B, SEC11A, LMNB2, LDHB, RINT1, NEO1, DCTN3, SCFD2, CDC42, CCT3, RHEB, PPT1, SRP72, UAP1, SNRPD3, CALD1, COPS4, MINPP1, CCT7, FAM114A1, TPM3, SIGMAR1, CNP, DHRS1, DNASE2, SRSF1, OXCT1, DNM1L, CNN2, GATD3, SNX9, LIN7C, HSD17B12, RPS12, PLOD2, ROR1, CS, HP1BP3, TUBB2B, CPT2, TMEM33, PURA, RPS17, DDX42, COPG2, HK1, MTDH, PRMT5, FSTL1, XRCC5, COL1A2, APMAP, RPS3, WDR11, CRYZ, DNAJC5, ITGA4, CCDC22, SAR1A, YIPF5, EIF3E, TPP2, MMS19, LANCL1, ARPC2, CARS1, SEC13, RPL10A, LIMCH1, RPL27A, NUP107, CTSA, TNPO1, SPAG9, TRA2A, TOR1AIP1, FKBP4, SFXN1, NECTIN2, NOMO1, KRT8, GART, TFG, CNPY4, YWHAZ, CLASP1, SDF4, SUPT16H, CSF1, UBXN4, ETFA, NUDT21, RPN2, TLN2, OSBPL8, PYGL, ARCN1, CAPRIN1, BCHE, SLC25A6, MYOF, RTCA, WARS1, MACF1, TPP1, GOT1, PRDX3, AK3, CAT, WASF1, SSR4, ACLY, MOXD1, PICALM, KDELR2, GLB1, PGM1, PML, DPP9, AKR1B1, HNRNPA2B1, OAT, HMOX1, ECI2, ABCE1, USP5, LDLR, PIGS, OLFML2B, CPNE3, MTCH1, NDUFV1, TM9SF3, PSMB1, ITSN1, ARL1, PLBD2, S100A10, PLIN3, TMED5, HNRNPH3, FARP1, COPZ2, SAMM50, RPS6, SLC27A3, ENO2, ARPC1B, PRDX2, ADH5, SPARC, ACAT1, CTHRC1, STT3A, PSMA2, WDFY1, MAVS, ADD3, AP3B1, TPR, CSRP1, UGDH, ATP5MG, FLII, DNAJA1, DPYSL3, GALNT1, NSF, ANP32B, TK2, RHOC, YWHAG, RBBP7, PTBP1, CCND1, GPI, ADAR, ATP5F1B, RPSA, SACM1L, HNRNPM, HSD17B10, KRT7, IDS, CSTF1, PUM3, TOP1, ABHD10, PTGS1, EPB41L2, CLPX, TMX4, SGSH, CERCAM, ELMOD2, MGST1, GNAS, RPS3A, HSD17B11, RAB5A, IARS1, HSPA5, CLMP, TMEM165, CLIC1, NDUFV2, SPTAN1, FKBP8, MAP1B, TMX1, SRPRA, RTRAF, ACTG1, ALDH9A1, LAMTOR4, ANTXR2, COMT, RPL23, NT5E, ATP1A1, ESD, ATRN, HARS1, SNX18, UBR4, IDH1, FLOT2, GPC6, CPSF6, DOCK7, DIAPH1, TAGLN2, RDX, TAX1BP1, SEC16A, CBR1, GSN, ERBIN, ERH, TMEM214, NUP205, CPNE1, GJA1, GALNT5, SERPINB1, EPS8, CD9, CD276, SNX1, TMX3, SLC44A2, HNRNPL, DNAJC11, AGL, RCN1, GPX7, ERLEC1, COX5B, LPCAT1, PKD2, SCAMP1, NBL1, HNRNPD, TP53BP2, ADAMTS1, MANF, EPB41L3, SMC3, ACADVL, PABPN1, PAFAH1B2, COX6B1, CUL4B, LOXL2, COPE, ESYT2, DAP3, GFPT1, TWSG1, SSR1, FBLIM1, TPM1, ACTR2, POFUT1, ACADM, CALR, EIF4A1, TMED2, HSP90B1, ILK, FARSB, TRIM25, ARF4, TIAL1, NAAA, MDH1, RPL30, KIAA2013, RDH11, C2CD3, PBXIP1, CAV2, RAB34, MYO6, PTGR1, H4C1, SCRIB, DYNLL1, ATP5PD, TJP1, CCT2, LRRC47, ASPH, STAT3, PTPN1, HSP90AA1, UBXN6, ATP6V0D1, RER1, EIF3I, EEA1, HYOU1, JAM3, TP53BP1, ERAP2, PCSK9, PLXND1, NCSTN, PTGIS, GSTM1, AHCYL1, ME2, NDUFS1, FHL1, LTA4H, ATP6V1E1, SND1, PSMD5, TIMP3, SH3BGRL3, HNRNPH1, LETM1, LAP3, PLEC, NUP93, IVD, MYH9, YWHAQ, ATP1B1, PDHA1, ENOPH1, RNASET2, CACNA2D1, CNDP2, ITGB5, PTGES2, DDB2, PXDN, LPXN, HIGD1A, TMED10, ALDH4A1, COL6A2, MRPL37, FARSA, TAF15, SMS, NNMT, FXR2, P3H3, STX18, RPL6, ALG5, MRC2, POLDIP2, RARS1, MRPL28, TOR1AIP2, SFN, COL6A1, FAS, CST6, UACA, HNRNPAB, PMPCA, ATP6AP1, CKB, BAG2, VPS45, LAMB2, CTNND1, DDX5, ILF3, FMN2, THY1, RNF213, ATP6V1D, PSMC2, DLAT, RAB3GAP1, B4GALT5, ACTR1A, HNRNPC, IDH3A, TXNRD2, ALDH1B1, CCAR1, DBNL, NOP56, EMC2, CUTA, HSPA8, EXOC6B, BGN, MAP1A, FBL, ALDH6A1, EIF3K, GNA14, SCRN1, TXNDC12, PTK7, DHRS3, PSMD12, PCNA, HM13, CSTF3, HNRNPR, NEGR1, FKBP11, CLPTM1L, MYLK, EIF3D, MFAP4, SHMT2, CRTAP, ALDH3A2, EXOC7, ARHGDIA, SH3BGRL, CPT1A, PSMB3, AAK1, RAB8A, TTN, YARS1, HGFAC, RPL9, PRMT1, CAPN2, NFASC, TPI1, PCK2, SLC25A20, RPLP1, HEATR5A, P4HA2, NAA15, RRAS2, CD151, KHSRP, HNRNPH2, KPNA4, RPS20, DNAH2, ATP2B4, PSPC1, GLO1, PCOLCE, CGREF1, SNX17, SLC25A1, CTSL, HNRNPU, ITGA5, HACD3, IGFBP3, PGD, RPS25, ERLIN1, POSTN, MYADM, RAB35, GNB1, EDC4, MMUT, MDH2, GOLPH3, CHID1, HACL2, POLR2H, MACROD1, SEC23A, PTPRG, PABPC4, PLTP, PSMC4, GM2A, RECK, RAB11A, KRT23, LMO7, PRKCA, EIF4G3, DCTN4, BZW1, DAD1, SDF2, DBT, PDXK, PPP1CB, LRP1, COTL1, DPYSL2, AGTRAP, TPD52L2, SNX6, SPTLC1, HIP1, PODXL, USP7, SCAMP4, KTN1, SERPINB6, CLEC11A, FAF2, SDR39U1, UGP2, RPL7A, EZR, ADAM15, PALM2AKAP2, UCHL1, PDIA3, FGF2, SUN2, SLC12A4, RHBDF1, MANBA, ACADSB, CMAS, FUCA2, G3BP2, FAT1, PLAUR, NDUFA8, SFXN3, FKBP9, ANXA4, HOOK3, SLC38A2, U2AF2, NPC1, CPT1C, PSMB7, NOTCH2, GAA, SLC30A7, RPL24, PKM, MAN1B1, ABCF1, ACAA2, VCAN, LPP, GTPBP4, SERPINC1, EFR3A, DSTN, PSMC3, SBDS, HMOX2, DYNC1I2, SF3A1, PDIA5, PAPSS2, GGH, GNAI3, CHPF, CALU, MSN, GUK1, ADAM9, KRT10, C3, OGDH, COL16A1, COPS3, TUBA1A, ARHGAP1, FN1, HIGD2A, KRT6B, LGALS1, DLG1, P4HB, AP1B1, SEC24D, IARS2, RSU1, GET3, MTX2, STAU1, CENPF, LMNB1, PCBP2, ECE1, ITGBL1, EIF4G2, SAP18, ISOC1, GSTP1, RPL32, RTCB, ARHGEF2, IGF2BP2, PON2, ACO1, GCDH, MOSPD2, MFGE8, RPS11, MGAT1, XPNPEP1, DOCK5, COL12A1, ALDOA, BUB3, PEA15, COPA, PPP1CA, PROS1, RBBP4, IPO7, TRAP1, KRT16, ATP2C1, CBX3, DHX9, VDAC2, IQGAP3, RPS18, SRP54, ATIC, PSAT1, CYFIP1, DGKA, LGALS3, GLA, RP2, XRCC6, PNPLA6, PRKAG1, LAMTOR3, CARM1, CSRP2, CLN5, TAX1BP3, PLP2, TKT, DNM2, ITGA2, CPPED1, PSMB5, SRC, CTTN, ADPGK, RAB3B, SLC27A1, CAPZA2, SLC25A22, SDHA, WDR1, CCT5, SLC39A7, B4GAT1, MAT2A, RUVBL1, HSPA2, SELENBP1, MYH14, DDR2, SLC7A5, NDUFA13, ANKFY1, UQCRC2, ACTBL2, NLN, CD248, SURF4, GOLGA2, TPBG, LSS, COL3A1, PSMC6, NNT, HIBADH, PSMB6, ANXA5, REXO2, PSAP, ARPC5, IQGAP1, ROCK1, ANPEP, NANS, AGT, ACIN1, DNAJB11, LUM, ABAT, SERPINE2, RBM3, PPM1F, AP3M1, CSTB, NUP98, LGALS3BP, KRT9, NIPSNAP1, AP2M1, KRT19, CAP1, MYL6, USO1, TARS1, RALY, MMP2, PEBP1, PFKP, ETF1, SCO1, CD47, PA2G4, MRPL49, MYH10, SCFD1, CLPTM1, SUB1, GMPS, MTHFD2, NIBAN2, RABL3, FKBP10, PDLIM7, THRAP3, COMMD9, GNPDA1, AHNAK, EXOC5, NDUFS2, PGAM1, ITPRIP, TXN, IPO5, PFKL, AHCY, EPM2AIP1, DZIP1, ADAMTSL1, CRK, ALG1, SERPINI1, MRPL12, FLRT2, POTEJ, DNAH1, DSG1, PGRMC1, CFL1, COL1A1, C1R, SPCS3, UFM1, MYO1D, SLC16A1, DSP, SLC25A3, CORO1C, MRPL1, EEF1B2, EIF2A, CDIPT, EPS15, RPLP2, TOMM22, RAI14, EIF3L, TOMM40, LIMA1, AKAP12, CAPZB, PRNP, MRE11, PSG5, SYNPO2, KAZALD1, CYB5B, AP3S1, CYCS, SIAE, TMED9, HSPB1, MLEC, SLC25A4, SLC16A3, ACTR3, USP39, UBE2K, ADRM1, MEGF8, ATP5PO, SCARB2, MRPL23, NAP1L1, VDAC3, DLST, PDIA4, MTPN, FUBP3, PARK7, PPFIBP1, IGFBP6, SUMF1, STRN3, PSMA4, NPC2, MAGI2, NARS1, SF3B2, EIF3A, NUP58, LEMD2, KPNA1, CTSD, CANX, IGFBP7, VDAC1, SDC4, GSS, CAPNS1, DHX15, NUP160, PPP1CC, CUL5, DBI, OSBPL3, PRPF40A, FBLN1, CST3, HADH, RPL13A, DBN1, MIA3, NDUFB4, RPS15A, FAM3C, ANTXR1, TNC, BTD, TRIM28, A2M, VPS35L, CACYBP, PSMA3, FAH, SMU1, NOTCH3, CSPG4, CUX1, ACAA1, AXL, PRKAR2A, PRKCSH, SNX2, IL6ST, P3H1, PSMA1, TIMM50, ALDH1L2, PAWR, PTGES3, ACTN4, SERPINH1, RDH10, HSPB6, DAG1, AIMP1, POLR2C, COPG1, PGM2, GMFB, STING1, MGAT4B, CPSF3, HCFC1, DHRS7, LNPEP, EIF5B, ALCAM, ACOT9, GNAQ, MFN2, TRIO, PSMD14, TPM4, SYNE1, DDX46, FASN, GSTM3, MAP1S, FDPS, EFEMP2, HSPA9, CD55, UGGT1, FNDC3B, NONO, ETFB, RPLP0, MATR3, AHNAK2, GDI1, PLOD3, DDX17, RAB5C, KRT34, KPNA6, ALAD, ACOX1, SH3GL1, RETREG3, PDGFRB, STOML2, HADHB, RPS19, ATP5MK, PLOD1, SRP14, MAN2B1, CAPZA1, SHOC2, GNA13, KPNA3, LMAN1, TGM2, ALYREF, MTHFD1L, ATOX1, FKBP7, CD81, STX5, MYBBP1A, TMED3, ABI1, INPP5A, SRSF7, HSPA12A, PRRC1, LAMP2, PGRMC2, IGF2R, GSPT1, NACA, KRT14, RCN3, APEH, EHD4, AK1, CTBS, MTA2, B4GALT1, STK24, SKIC8, YKT6, SDHB, ANP32A, ACTR1B, NAP1L4, ITGAV, RRBP1, RAP1A, ARMCX3, RBM14, MOGS, ACSL3, SMPD1, PEPD, GOLGB1, EIF4H, HNRNPDL, ACTL6A, MYDGF, PLXDC2, PLA2G15, FLNB, HSPA13, HUWE1, GALNT2, IDH2, HINT2, PSME3, CAVIN1, GOLT1B, RPS28, NOP2, EXOC8, LRPAP1, PLS3, C8orf58, NDUFS3, GATD1, B3GLCT, AGA, GNG12, RPL11, S100A11, EHD3, SF3B4, SNRPA, PRKRA, DDX1, RPL8, DYNC1LI2, PSMD2, RANBP2, MFAP2, PRPF8, CD44, AP2S1, TSPO, EGFR, DNAJC13, MRPS27, CUL3, PHGDH, SOAT1, MPDU1, ITGA1, RAB32, SQSTM1, PPP2R1A, RBM12B, HAPLN1, ADD1, SWAP70, PAM, PSMD3, STOM, LAMP1, ACO2, RAB14, TWF1, ABHD14B, CAST, MARCKS, RAB11FIP5, PSMD7, ODR4, AGPS, RRP12, SHFL, MME, PNP, NBAS, AIFM1, ISLR, LONP1, UQCRC1, RAP2B, EMD, SF3B3, SNRPD1, SLC25A11, STT3B, DAB2, SSBP1, ERP44, DYNC1H1, ATP2B1, CRABP2, ROCK2, NQO2, XRN2, MARF1, ANXA11, S100A16, CAV1, KANK2, NTM, RPS16, PYCR1, NAGK, CSE1L, EPHX1, UFL1, TCP1, LAMTOR1, SUN1, MXRA8, ACOT8, UTRN, ETHE1, QDPR, AGPAT1, ERP29, SEC24C, GNL3, MTCH2, STRAP, UQCRFS1, CPE, TOR1B, DST, MAPK3, FUCA1, GUSB, CCN1, GBE1, GBA1, PARVA, SEMA7A, ITGB1, PHB1, AGO2, IPO9, HDGF, HSPE1, ATP6AP2, TRAM1, MASP1, SLC3A2, DNAJC10, FXR1, VKORC1, PHB2, GRAMD2B, NF2, CASK, ANO6, CRIM1, CRIP2, GAPDH, COPS8, ACTN1, NUCLEOLIN, ESYT1, QPCT, NDUFA5, HNRNPUL1, DDX3Y, HSPD1, GGCT, EIF6, POFUT2, FERMT2, PI4KA, RAD23B, BOP1, PDCD1LG2, ATP5PB, CTNNB1, NID2, TRIOBP, SNRPE, LGMN, YIF1A, UFD1, NDUFA10, MYO5A, SMARCC2, RARRES1, STIP1, RNH1, ATAD3A, NRCAM, SLC25A24, ALDH1L1, NPM1, SF3A3, RPL27, UGGT2, PDHB, FUBP1, DDX3X, UBA2, TGFBI, RPL12, ACAN, AP2A2, YWHAE, EIF4A3, INF2, RAB5B, SDC1, SPCS2, ZC3HAV1, HEXA, COPB1, RCC1, FUS, ATP1B3, VPS35, MELTF, PRDX5, PRKAR1A, DDAH2, CYC1, NUCB1, PSMC5, EEF1D, GRB2, SGCD, SEC24B, PSME2, BPNT2, USP14, PDPR, ISOC2, FLNA, NES, PRDX6, SPTBN1, ITFG1, PPIB, ATP6V1B2, CLTCL1, PDLIM1, SRPRB, MAN2B2, PALLD, VPS33A, TIMM44, CDH11, ANK2, TP53I3, UPF1, XPO1, WDR26, NCKAP1, MBOAT7, GTF2I, ENDOD1, FTH1, AIMP2, RAB1A, PIK3CG, CBS, GRPEL1, LDHA, H3C1, BPNT1, HDLBP, KHDRBS1, DCTN2, SGCB, CCDC47, LARS1, EOGT, GPX8, YBX1, EHD2, SLC39A14, RBM25, SOD2, SF1, DKC1, SCYL1, MRPL39, CTNNA1, CDC42BPB, PSMC1, RAB3GAP2, RPL4, SEL1L, PDCD6IP, SOD3, RAB9A, PGK1, PTGES, PIGK, NPLOC4, CRYAB, RPL10, EIF4E, PIEZO1, POGLUT3, SEC61A1, NCEH1, LIPA, ATP13A1, EDIL3, CLTC, SRM, MRPS22, COPB2, MAP4, IDUA, OSBP, LRPPRC, ECHS1, CCT6A, YWHAH, CTBP2, SRSF3, ABHD12, LACC1, EPN1, IMMT, ACBD3, PCYOX1, PDIA6, SCCPDH, ERAP1, ERGIC1, SELENOM, CZIB, PROCR, GGCX, DPM1, CD59, LSM8, SPNS1, RAB22A, HSP90AB1, DARS1, NUP155, PTRH2, NIPSNAP3A, EHD1, KCTD12, NRP1, SUMF2, NUP88, CYB5R1, FECH, YIF1B, CCDC6, FH, HEXB, FMOD, PRPF31, NAPA, OTUB1, UBE2I, CCT8, H6PD, CCN2, LRRC15, DDX6, ENG, MYO18A, G3BP1, CYP51A1, ATP11C, IKBIP, FLOT1, CYB5R3, SQOR, WDR12, RO60, HSD17B4, CLSTN1, CHIC2, NPR3, MCU, EIF3M, THBS1, CKAP5, TM9SF4, TXNDC17, LASP1, ERO1A, ATP6V0A1, PTCD3, EFEMP1, BTF3, ATP2A2, GNAI2, CD63, B2M, CTNNA2, HEBP1, H1-0, RAD23A, TRA2B, SGCE, ENPP1, ZYX, TWF2, RAB7A, PRDX4, ELMO2, VPS18, GNA11, NEK7, DDX21, GRHPR, HTRA2, LACTB, ACOX3, PFN1, PRSS23, FDXR, RARS2, MYL9, CD109, PTPRM, FKBP14, PC, NAGA, KIF5B, SYNCRIP, NHLRC3, AK4, LAMTOR2, EPHA4, NDUFA11, MCOLN1, KARS1, ANXA1, CNN1, ITGA11, EXOC4, C1S, NAGLU, MGLL, ALDOC, PSMA6, GAS6, AKR1A1, CPSF7, ASCC3, FSCN1, MCCC2, CSDE1, LAMC1, RPS13, CCT4, API5, TFRC, PEAK1, PDGFRA, KRT2, EIF2S1, ASAH1, CIRBP, APPL2, RFTN1, EEF1G, RPS8, RANGAP1, DNAJC3, CTSO, RPL18, ACAD9, AK2, METAP1, TUBB6, GFM1, EIF3B, FHL2, PAPSS1, PRDX1, TSFM, RAB6A, CLTA, CANT1, BCAP29, PPP4C, RPL5, OPA1, CYP20A1, MYO1C, COL6A3, APRT, ABCC1, SLC1A4, TAGLN, RPL14, COX5A, SPRYD4, GANAB, TMOD3, TCIRG1, TALDO1, HYI, C1QBP, TOMM70, WFS1, ATL3, JUP, GALM, RAD50, PTPRK, AP1M1, RPS5, AFG2A, NAE1, PEX14, PELP1, ALDH2, RNASE4, PTDSS1, CPD, HSPH1, SDCBP, FAM120A, KRT1, ATL1, HNRNPA0, EMILIN1, PVR, ADA, NDUFA9, KPNB1, GNAI1, KRT5, RAB21, GSR, VASP, ATP5F1D, FST, ENO1, SNRPA1, ZW10, BCLAF1, BCAP31, TUBA1B, PYCR2, ACOT7, YWHAB, RPL3, RETSAT, KDELR1, REEP5, CDH2, PAICS, CTBP1, WASHC4, DDB1, DLD, H3C15, FIS1, RPL15, ACTB, UBAP2L, SNAP23, HSDL2, GBF1, PSMB2, DPP4, GLS, PLXNB2, ATP6V0D2, GDI2, G6PD, DPT, PSME1, ARF6, TMPO, TMEM43, NT5C2, SPTLC2, CYB5A, NEU1, CDK5RAP3, GLIPR2, RMDN3, PDLIM4, GLRX3, SOD1, RPS4Y1, GPD2, PYGB, LOX, RPP30, SH3GLB1, CKAP4, GALNS, RTN3, EPRS1, PSMD6, TXNDC5, TXNRD1, RMDN1, ANO10, CYBRD1, VPS29, NUDT5, LSM12, PDE4DIP, ATP6V1H, MVP, RAB23, CD99, RALB, CNTN3, CNKSR2, RAB31, ADAM10, ACSL4, SEC63, GPS1, NDUFB9, USP9X, ATP6V1A, MYO1B, DNAJA2, FAP, RAB6C, PCDH18, STXBP1, GLT8D1, EFTUD2, CCAR2, TXNL1, OSGEP, ATP5ME, PDCD4, TNPO3, LAMA4, DNAJA3, CNN3, RELA, PITRM1, PSMD13, UNC45A, ENPP2, NRBP1, VPS51, LMF2, SNRPD2, PAFAH1B1, SAE1, SNRNP200, RAB11B, SNTB2, EIF3G, EIF3F, PSMF1, RPL7, LRRC59, MAPRE1, MPRIP, PSMD1, ATP9A, CAND1, PAK2, ITGA6, MTHFD1, DDOST, NPEPPS, SCAMP2, MAN2A1, SLC1A5, DIABLO, P4HA1, ABCD3, POFUT4, ITM2B, SLIT3, ALDH7A1, SLC44A1, ATP5F1A, PRPF19, LMAN2, FBLN5, CNOT12, TBL2, PLCD1, COPZ1, PPL, PURB, SLC25A12, STAM2, NUMA1, ATP5F1C, COPS2, DKK3, EPHA2, TIMP1, INTS3, TNS3, HSPA4, TSN, VAPA, GORASP2, VAT1, SLFN5, IMPA1, IMPDH2, ALDH18A1, PCMT1, SEC22B, SEC31A, CAD, ARL6IP5, PFN2, YLPM1, CEP170, NAXE, DDX50, RPS21, RPS24, CMPK1, MFAP5, EIF4B, UBE2L3, RUVBL2, HAPLN3, SLIT1, YBX3, PSMB4, TOM1, GPC1, RPS23, ALDH1A3, NEXN, VCL, STX12, GCN1, HLA-A, NDUFA6, SUCLA2, STAT1, UFSP2, MAPK1, RPS15, TNS1, TPM2, STXBP3, PRCP, PLPP1, NOL11, TSLIG3A, HMGCL, SCAMP3, DHCR7, COL5A1, SRSF10, HYCC1, SMPDL3A, RPS14, COX4I1, DDRGK1, EEF2, RPS7, PSMD4, APOD, AP2A1, S100A13, RPL23A, PTX3, ZMPSTE24, EIF5, RPL31, ERC1, PSMD8, UBA1, KRTCAP2, PLCD3, BSG, SFPQ, PGLS, ASCC2, BST1, CDH13, TUBB4A, CAVIN2, SNX3, PITPNB, RTN4, RECQL, CNPY2, CEMIP, S100A6, CTSB, GSK3B, HNRNPK, PDLIM5, PARP4, MACROH2A1, TM9SF2, SART3, RPS2, AP3D1, ANXA6, CAPG, HNRNPA3, DECR1, ARSB, CCNH, ITPR2, SUCLG1, TACO1, BASP1, TMTC3, CDS2, PSMD11, SF3B1, PLPP3, VARS1, NQO1, RPL13, COL15A1, ELAVL1, EMC3, RND3, DHRS7B, GYS1, CRAT, PPIC, SSB, NENF, PLD3, PPP1R12A, ERLIN2, MRPL17, FBLN2, C1RL, DDAH1, RABGEF1, AIDA, ECH1, VCP, RPN1, COLGALT1, VASN, CTSZ, RNPEP, PPIA, RAB1B
Column: MOL2-16-3107-s004.xlsx-H_-_MPAF-Unnamed_2

Genes (277): CDH1, SORL1, OC90, FN1, PLXNA2, CDH4, EML2, SUSD2, ROR1, RNASET2, TBCA, CTSB, GGH, ANGPTL4, DPEP3, SEZ6L2, FGFR2, PRSS23, CLSTN3, LAMB2, SPRING1, MIA3, CTSD, SERPINB9, NRDC, FBLN2, LSR, ADAM17, NAGLU, APLP2, LAMA5, HSPA13, MFAP2, SEMA4D, CDH3, FAM20C, NID2, TIMP1, C1R, NECTIN1, ROBO1, PTPRM, NEO1, CSH2, GPC4, ERAP1, DCBLD2, CNTN1, FBLN1, SLITRK4, ATRN, GFRA1, PCDH1, PLTP, PSAP, VWA1, BST1, NRP1, HAPLN1, SEMA6A, NEU1, PLOD2, ADAM9, MFAP5, SERPINF1, DCHS1, OSMR, RTN4R, MELTF, CXADR, PTGFRN, SUSD5, SDF4, SPINT1, GBA1, CTSZ, NID1, NBL1, PTPRU, QPRT, GAS6, LAMB1, GAA, AGA, LARGE2, LGALS3BP, BTD, FRAS1, CTSC, CTSO, EPHA7, CACNA2D2, ALCAM, SERPINE2, TXNDC16, ENPP2, CRIM1, PLBD2, FGFR3, EFEMP1, SERPINA3, FBLN5, PXDN, ASAH1, PGAP6, F11R, JMJD8, CSPG4, LTBP1, QPCT, SORT1, LGMN, NHLRC3, CADM4, GPC1, ALPL, PCDH20, DAG1, CTBS, SIAE, VCAN, IGF2R, FUCA1, DDR1, CLEC11A, COL1A2, ACAN, COL6A1, SDK2, TGFBR3, FURIN, PLA2G15, CDH2, EPHB3, NECTIN4, TMEM132A, PCSK9, EFNB1, IDS, PROS1, GUSB, KIT, FKBP9, PODXL, CPQ, TNFRSF21, NRCAM, GALC, LRP6, EFNB2, FAM20A, CD248, PRCP, FLRT3, MRC2, DSG2, PTPRK, CRHBP, SEMA4B, CLSTN1, ATP6AP2, ECM1, ICOSLG, IGSF8, C1S, BCAM, CD46, LRRC4B, CNTNAP3, LINGO1, PLOD3, LAMC1, CTSA, NECTIN2, C1RL, PVR, SPARC, P3H1, ICAM3, SERPINH1, IL6R, CPXM2, NLGN4X, SOD3, APP, EPHA1, A2M, SGSH, DSC2, GATD1, LOXL2, PLOD1, PODXL2, GNS, SDC4, MANBA, SDF2L1, MSRA, THBS1, MINPP1, TYRO3, IGSF1, EPHB4, MMP2, CELSR2, PTPRJ, ADAMTS1, QSOX1, SPP1, SERPING1, IL6ST, ELFN1, GALNS, CUTA, PTK7, PCSK5, NPC2, MERTK, FGFR1, LRP1, P4HA2, GPX4, ESAM, PTPRG, MCAM, FUCA2, MICB, CD109, CPE, DKK3, CADM1, IPO11, PGP, MEGF8, UNC5B, SERPINI1, PROM1, TACSTD2, ADAM10, PCDH7, PTPRS, MBTPS1, L1CAM, COL18A1, LRP4, TIMP2, CPVL, COL4A1, DNASE2, SLITRK2, CST3, PLBD1, SDK1, CDCP1, PROCR, FSTL1, TLL1, ACE, MAN2B1, CALR, LRIG2, CD81, PLXNA1, COL26A1, RNASE1, RNPEP, COL5A1, CRELD2, PDGFC, TWSG1, LDLR, CTSL, CACHD1, RTN4RL2, PRSS8, LAMA4, GPX3
Column: MOL2-16-3107-s004.xlsx-M_-_secreted_sig_molecules-TCam-2

Genes (311): BCAN, IGDCC3, ACAN, MANBA, SERPING1, PAM, CRLF1, LGMN, MEGF10, LAMA1, AGA, ADAM9, CMPK1, SEMA4C, TSKU, CDH4, DAG1, PROS1, CADM1, LOXL2, ADGRL1, GM2A, OSMR, MELTF, CSF1, TWSG1, NHLRC3, PLOD3, GATD3, SUSD5, COL22A1, UNC5B, PCDHGC4, EDIL3, NID2, IL27RA, LAMC1, PCDH19, LRP4, PCSK9, PVR, MCAM, CA4, LINGO1, PXDN, AXL, RNASET2, NAGLU, LEFTY1, JAM3, SPINT1, IGFBPL1, FGFR3, CRIPTO, PTPRS, LAMA2, IGSF1, PLTP, OPCML, LRIG2, PCDHGA11, ACE, ELFN1, CDH8, ADAM22, EXTL2, CDH13, NECTIN2, SERPINF1, GALNS, IGSF3, TNFRSF21, IGLON5, SORT1, NPC2, VWA1, GPC1, CDH2, LTBP1, GPLD1, L1CAM, B4GALT4, SEMA6B, APLP2, PCDH12, MMP2, OS9, PLXNB1, SEMA7A, PCDHB15, ALCAM, ADAM10, NID1, SCG3, PTPRG, ESAM, CELSR2, COL18A1, COL4A1, NTNG1, FBN1, SEMA6C, OLFM2, ROR1, NELL1, PLXNB2, NELL2, PLAU, FAT4, IGFBP7, HSPG2, PLXND1, VASN, NLGN1, PROCR, SEZ6L2, SEMA4D, PLOD1, DNASE2, TMEM132A, EPHA4, SRPX, APP, BTD, ECM1, AGER, JAG1, CHGA, PDGFRB, FBLN1, CDH3, SERPINE1, DCBLD2, PCSK5, JMJD8, CD44, ADAMTS1, MIA3, LAMA5, LYPD3, OLFML3, TIMP1, STC2, CD248, IGFBP2, RNASE1, QSOX1, ITLN1, RGMB, QPCT, PTPRK, FGFR1, C1RL, NECTIN3, C1R, LDLR, CTSL, CACHD1, SPON2, ITLN2, SDF4, GBA1, HGFAC, CDH1, ADGRG6, PTPRF, DKK3, KLK13, NECTIN1, COL5A1, KIRREL2, IL6R, TIMP4, CLSTN1, ADAM17, RTN4R, MBTPS1, BST1, RNPEP, PCDH1, DCBLD1, ALPG, PTK7, ERVH48-1, FN1, NEO1, DCHS1, SERPINE2, CTSV, SEMA3A, OLFM1, GATD1, FURIN, LRP6, PTPRZ1, SORL1, PDGFA, FREM2, MFGE8, PLXDC2, PCDHGC3, C1S, SIAE, DSG2, OAF, COL1A1, ISLR, HAPLN3, ROBO1, MASP1, ACY1, TNFRSF8, CPXM1, ERBB3, B2M, FSTL4, TNN, SDC4, FAT1, GNS, NPTX2, MUCL3, MICB, MMP9, EPHB2, SPOCK1, PRSS8, ADGRL2, COCH, DDR1, PTPRJ, FLRT2, ERVMER34-1, SEMA6A, FBN2, EPHA2, ENPP2, PCDHGB5, SEMA4B, CSPG4, SDK2, FBLN2, NRCAM, ICAM1, EFEMP1, VCAN, MAMDC2, LRRC4B, CD55, EPHB4, CPE, EPHA1, SEMA4A, HAPLN1, EFNB1, ACP3, BCAM, PCDHA6, COL26A1, CST3, DLL3, IGFBP4, CST1, LGALS3BP, OC90, PCDHA1, MEGF8, ANTXR1, MFAP2, ADAMTS8, DSC2, NRP1, TYRO3, NLGN2, COL6A1, IGF2R, RBP4, SCUBE2, EPHB3, SPP1, CD109, TNC, FGF19, PTGFRN, EPHA7, NODAL, FSTL1, CDCP1, GPX3, ATRN, SPARC, AGRN, SEZ6L, LMAN2, NRDC, PLXNA1, COL4A2, LAMB1, PCDHB2, GDF15, CD320, SERPINI1, CLSTN3, PCDHB5, COL1A2, CDHR1, IGSF8, NLGN4X, TXNDC16, PCDH18, TIMP2
Column: MOL2-16-3107-s004.xlsx-M_-_secreted_sig_molecules-2102EP

Genes (262): PRSS8, IFI30, CBLN1, TWSG1, SEMA4C, FAT1, MAN2B2, PTPRM, IL1RAP, BCAM, MFAP2, PTGFRN, NAGLU, GAA, TOR1B, GPLD1, LRIG2, A2M, CALU, TNFRSF21, POFUT2, PCDHB5, SEMA3A, F11R, NID1, FUCA2, COL6A1, PGA3, ENPP2, ARSG, CST3, ROR1, UNC5B, LGR4, CD109, GPX3, GAS6, SGSH, EPHB4, PLBD2, ACYP1, ASAH1, PVR, PLXNB1, VWA1, NLGN4X, DSC2, NEU1, PCSK9, GLA, ATP6AP2, ACP3, CES1, CDH4, NECTIN1, COL5A1, CDCP1, LRP4, ERAP1, SEMA4B, THY1, RNASET2, IGF2R, CTSL, L1CAM, CST1, NAGA, MASP1, SEMA6A, LMAN2, EPHA7, PLOD1, PODXL2, PLTP, GNS, GALNS, B2M, LSR, FREM2, C1RL, SERPINI1, GUSB, DCBLD2, CTBS, PAPPA2, PPT1, KIRREL1, EFNB1, ICAM1, SORL1, ZPBP2, QPCT, DSG2, CXADR, ERBB2, SEMA4D, GLB1, FGFR1, LGALS3BP, CTSA, FUCA1, MICB, CTSZ, HAPLN1, HGFAC, SORT1, SUSD5, EPHB2, ACAN, DKK3, LRP8, PCDH1, LINGO1, JAM3, NID2, CD55, NRCAM, EDIL3, CACNA2D2, DNASE2, OC90, SEMA6D, ADGRL1, ACE, NELL2, SPINT1, SIAE, EPHB3, EFNB2, PTK7, GALC, PLOD2, PROCR, AXL, PRADC1, BTD, CD81, GGH, CRELD1, EXTL2, NPC2, PTPRJ, CACHD1, MEGF10, TPP1, ADGRV1, NEO1, APLP2, IDS, CTSD, CADM1, COL18A1, ERVMER34-1, RET, FLRT2, ICOSLG, FGFR2, TIMP1, DAG1, ENPP4, NECTIN2, VCAN, FMOD, HSPA13, SEMA7A, TYRO3, LGMN, LRP6, ATP6AP1, IGSF8, LBP, PTPRZ1, FAM3C, MIA3, EFNA5, TNC, CTSC, IGSF3, PCDH18, SEZ6L2, FLRT3, JMJD8, ADAM9, CLSTN1, LDLR, GINM1, NTM, SEMA6C, SDK1, MINPP1, EPHA4, CDH10, CPE, SDC4, CDH3, PCOLCE2, GM2A, C1S, PLXDC2, LRP1, FURIN, HEXA, NHLRC3, CADM4, NLGN1, VASN, NCAM1, JAG1, ANTXR1, FBLN1, CSF1, MELTF, GPC6, PROS1, CELSR2, PRCP, ALCAM, MANBA, PTPRG, CPD, ATRN, DCBLD1, HAPLN3, CDH6, LAMB1, ADGRL2, SMPDL3A, SMPDL3B, IGLON5, BCHE, NLGN2, SIRPA, PTPRK, TMED3, SPP1, HEXB, PLOD3, SPARC, LAMC1, CDHR1, IGSF1, CTSB, AGA, CD46, LOXL2, FSTL1, CPVL, MAN2B1, CD44, ADGRG6, TMEM25, CDH2, CDH1, PROM1, NCAM2, PLA2G15, ULBP2, ADAM10, GBA1, LRRN1, MFGE8, SCPEP1
Column: MOL2-16-3107-s004.xlsx-M_-_secreted_sig_molecules-NCCIT

Genes (289): IL6ST, PLXND1, LAMB1, JMJD8, IL1RAP, ACHE, PCDHGB5, PCDHB8, CTSL, ALPP, CLSTN1, SLC39A14, CLN5, ITFG1, PTPRG, PLXNA1, PTPRJ, PGP, PCDHA6, PLTP, LAMA5, MEGF8, PGF, BCAM, NCSTN, CADM4, NECTIN1, CPVL, FSTL3, SDF4, AGRN, APLP2, MERTK, NEO1, ERBB2, MMP19, GLB1, PTPRU, CADM1, PLEKHH3, GM2A, MANSC1, PCDHGB1, HAVCR1, RNPEP, ITGA5, PLXNA3, EPHB4, PLXDC2, TIMP2, SORT1, FOLR1, NRDC, BGN, PPT1, ATRN, SIAE, PROS1, PRCP, LMAN2, ROBO1, SERPINE1, SDK2, LRP6, ALPG, EXTL2, SUCO, CD320, GAS6, ADAM15, B2M, PRSS8, NRXN3, PODXL2, LTBP1, FGFR1, LRP1, SMPDL3A, CGB1, VNN2, SEMA6D, DGCR2, DCBLD2, CD55, CRLF1, CLEC11A, HAPLN1, PSG9, TMEM132A, CDH3, HSPA13, FAM3C, MMP14, F11R, CST6, EFNA1, APP, MFAP5, MANBA, ADGRG6, ACP3, ACP2, SMPDL3B, FRAS1, SIL1, SERPING1, FUCA1, CELSR1, POFUT2, GNS, LRIG2, LGALS3BP, SPINT1, MMP2, NPC2, ADAM22, ESAM, SERPINB9, NECTIN3, ATP6AP2, IDS, IGF2R, CTSZ, GPC4, GINM1, CDH5, SEMA6A, JAG2, TCTN3, ERVV-1, SEMA7A, HEXA, NOTCH1, ENDOU, TNFRSF21, PCDHA11, FURIN, EFEMP1, LRP2, CPD, CD46, DNASE2, PCDHB2, ARSB, VWA1, ERVW-1, PLOD3, LDLR, PVR, CRIM1, GAA, MXRA8, PPT2, PCDHA4, TSPAN14, CSF1R, PRTG, FREM2, CTSV, SERPINI1, PRSS22, PTPRK, LIPA, CA12, GLA, LAMC1, CTSH, SDK1, MPZL1, CTSC, PTPRM, GPLD1, MINPP1, PROCR, IFI30, ERBB3, LGMN, MAN2B1, SPARC, LOXL2, GBA1, SEMA3A, ADAM10, ISM2, SEZ6L2, SEMA4C, EGFR, CST3, PLXNA2, MAN2B2, ITGA6, GALNS, DDT, ADGRL3, COL4A2, TYRO3, EPCAM, CD47, SPON2, ACY1, SCPEP1, NCAM1, MICB, ERAP1, ENG, NOTCH2, PLBD1, HGFAC, DCBLD1, IGSF3, FUCA2, QPRT, ADGRL1, NAGPA, SDC4, PLA2G15, PTPRF, PCDH1, PLOD1, CPM, DDR1, DSC2, PLBD2, DAG1, GGH, CDH1, PCDHA5, MCAM, CTBS, VASN, NUP210, FBLN1, ASAH1, LYPD3, CD276, NECTIN4, EPHB3, PGC, C1QTNF6, EFNB1, HEXB, VLDLR, PCDHA12, ADGRG1, TPP1, MET, NHLRC3, TWSG1, ICOSLG, QSOX2, IGSF8, PLXNB2, FAT2, NEU1, MBTPS1, ITGB4, NAGA, FGFR2, A2ML1, PLXNB1, TGFBR3, AGA, DSG2, TBCA, LAMP2, LSR, PRADC1, PMEL, GFPT2, PROM2, LAMA1, NECTIN2, ADAM17, SEMA4D, CSF2RA, MSLN, GUSB, NOMO2, MUC1, APOD, CELSR2, LRP5, ICAM1, BTD, ECM1, EPHA1, SEMA4B, CMPK1, EFNB2
Column: MOL2-16-3107-s004.xlsx-M_-_secreted_sig_molecules-JAR

Genes (334): NECTIN1, SERPING1, ERV3-1, CES1, PTPRM, NAGA, ATRN, LAMB1, JMJD8, CTSA, NHLRC3, CGA, SPON2, PTPRJ, F11R, VWA1, CDH8, CDH3, HEXA, B2M, SEZ6L2, ITIH5, COL4A1, NPC2, ASAH1, SIAE, SOD3, ADAM17, PCDHGB5, NECTIN2, LGR4, L1CAM, ERVV-1, CALU, DDT, ADGRL2, FAT2, FURIN, GAA, SMPDL3A, LIPA, CST6, FUCA1, IGSF8, SPRING1, EFNA4, AGA, EPHB3, PLXNB1, QSOX2, SORT1, NECTIN3, ADGRL3, HAPLN1, PSG4, PTK7, ROR1, APLP2, AXL, ITFG1, APP, CPD, GATD1, DNASE2, GBA1, CELSR1, ROBO1, SEMA5A, SERPINI1, PRADC1, ERVH48-1, MANSC1, CSF1R, VLDLR, SMPDL3B, ALPG, NUDT9, NID1, CA12, DDR1, PCDHA4, ISM2, PRSS22, ERVFRD-1, EFNA5, CDH5, HSPA13, DAG1, CTSZ, SGCE, PAM, EXTL2, GINM1, GDF15, ENG, PLOD3, IGSF3, ARSB, SPINT2, VEGFA, PCDHA11, CRELD2, ACP2, LSR, ADAM15, GALNS, SEMA7A, MBTPS1, PROCR, PCDHB16, PCDHGA2, PCDHGB1, LRIG2, FNDC1, ALPP, ADGRL1, PCDHB11, LMAN2, SDK1, MANBA, CSF2RA, EPHA1, SDC4, ADAM9, PRTG, CTSL, LDLR, IFI30, FBLN1, PCDHB8, GPC1, JAM3, BGN, CD46, BCAM, MCAM, EML2, SIL1, EPHB4, FSTL3, PGF, SPARC, PGC, ACAN, PPT1, MAN2B2, SERPINE1, GAS6, TNFRSF1A, NECTIN4, MFAP5, GUSB, LRFN1, GPLD1, PLXND1, TMED3, ICOSLG, COL5A1, CGREF1, KLK6, TCTN3, ESAM, GRN, TINAGL1, PCDHGA3, PLXNA2, TNFRSF21, FAM3C, POFUT2, FGFR2, HAVCR1, C1S, ENDOU, TMEM132A, ACY1, PLXNA3, CD320, PCDHA6, FBLN5, CRELD1, NENF, LAMC1, FUCA2, MERTK, IGF2R, PLAUR, CUTA, EPHA4, LGMN, SDK2, ARSA, VASN, BAMBI, CLMP, HGFAC, HEXB, PTPRK, CD81, FOLR1, PROS1, TIMP1, GNS, ADAMTS1, PTPRG, SEMA4B, LAIR2, MINPP1, PSG2, GLA, FN1, MEGF8, CPVL, DKK3, NCAM1, LRP10, ATP6AP2, SEMA6A, KREMEN1, PRSS8, PCDHA12, CADM1, CPM, DGCR2, PCDHB2, IL6ST, DCBLD2, RNASET2, RNPEP, PLXNA1, CTBS, HAPLN3, CRISPLD2, DSC3, SDF4, LRP6, KLK8, CELSR2, SORL1, CGB1, CD59, SEMA3A, GM2A, TWSG1, NEU1, TPP1, PRSS23, PCDH1, ECM1, NOTCH1, HSPG2, H6PD, ADGRG6, ATP6AP1, DSG2, CADM4, IL1RAP, MYDGF, ADGRG1, CELA1, ACP3, SERPINB9, NRXN3, ADAM10, IDS, NAGLU, PTPRF, TNFRSF1B, SPINT1, PLXNB2, CMPK1, CCDC126, LRP8, PCDHGB4, PSG9, DCBLD1, ADAMTSL4, PLBD1, PLTP, LYPD3, EFNA1, CD55, CTSD, CRIM1, CST3, GGH, LTBP1, PLBD2, GLB1, PLA2G15, LRP1, ROR2, BTD, CTSC, TGFBR3, PPT2, SEMA4C, LOXL2, CDH1, PCDHB13, QSOX1, TBCA, ICAM1, HLA-C, CD274, MELTF, PSG3, CLN5, PCDHGA11, PCDHGA10, NAGPA, SUCO, EFNB2, FBLN2, MAN2B1, FGFR1, LRP2, GPC4, MXRA8, PRCP, SEMA4D, CTSB, EFNB1, CTSH, PLXDC2, ERBB3, COL4A2, PDGFRB, PTPRU, TYRO3, AMIGO2, SGSH, LGALS3BP, FKBP9, TXNDC15
Column: MOL2-16-3107-s004.xlsx-M_-_secreted_sig_molecules-JEG-3

Genes (126): EPCAM, MRPS22, MANF, CPD, DDX17, ITGA5, SSR4, GATD3, SAR1A, IGF2R, POGLUT2, RETSAT, TM9SF3, NUP210, FKBP10, SDF2L1, MYDGF, RCN1, TMX1, ATP13A1, DSC2, TM9SF2, HSPA5, SLC39A14, FKBP2, HYOU1, LMAN2, ZNF207, TXNDC5, SSR1, ATP6AP1, ERO1A, IQGAP1, COLGALT1, EMC1, NCSTN, NOMO2, DNAJB11, ERLEC1, BAG6, TMED7, DDOST, LRPAP1, TBL2, CRTAP, NDUFS3, CTSD, FAM3C, P3H1, CNPY2, BSG, GNS, GFPT1, HSD17B11, MYBBP1A, GLB1, PLOD3, LDLR, UTP4, HSP90B1, SUMF2, SERPINH1, PCYOX1, DHRS7, CCDC47, UGGT1, PRKCSH, P3H2, ITGAV, EPHA2, ARSL, PRDX4, P4HA1, ABCB7, PDIA4, LMAN1, ERP29, TYRO3, ERLIN2, PODXL, ITGA6, GANAB, GAA, SEC31A, TMED2, SDHA, TMEM165, M6PR, PDIA3, ERP44, TM9SF4, PFKP, FXR1, F11R, GLG1, CALR, DSG2, RCN2, RPN2, APOO, NCLN, HIBADH, LAMP1, MLEC, CANX, ITGB1, SMARCA4, LSR, CXADR, TMED9, APOB, PPIB, CALU, DNAJC3, PDIA5, GDF3, RPN1, PPP1CA, PDIA6, TMX2, GLS, P4HB, RPS27L, PROCR, TMED10, CAPNS1
Column: MOL2-16-3107-s004.xlsx-M_-_secreted_sig_molecules-GCT72

Genes (142): CPQ, RNASE4, CTBS, ADAMTSL1, FBLN1, MEGF8, FBLN5, IDS, SDC4, HAPLN1, C1R, CLEC11A, CPE, OLFML2B, PTX3, CTSO, MFGE8, FMOD, CGREF1, RNASET2, HAPLN3, PLOD1, PLTP, CCN2, ADAM10, C1S, QPCT, PTPRG, PSG5, BTD, LGALS3BP, EFEMP1, NAXE, CTSZ, PTPRK, CCN1, EFEMP2, ENPP2, RNPEP, PCDH18, TWSG1, MFAP4, CLN5, VASN, PRSS23, PCDHGA10, CTSB, EPHA4, GM2A, SERPINI1, BST1, SEMA7A, NPC2, CST3, SOD3, MANBA, AXL, FLRT2, PCSK9, LGMN, GGH, ANTXR1, ARSA, ACAN, PVR, APOD, IGFBP6, NTM, CLSTN1, ADAM15, PDCD1LG2, HSPG2, PLXND1, GALNS, AGA, CSPG4, GAS6, DPT, VCAN, CSF1, MXRA8, DNASE2, ULBP2, ISLR, DAG1, FAM3C, ADAMTS1, FSTL1, ATP6AP2, NBL1, IGFBP3, CDH2, B2M, EDIL3, ECM1, ATP6AP1, ADAM9, A2M, LOXL2, MASP1, ATRN, NID1, DDT, PROS1, GNS, PI16, IL6ST, SELENOM, MFAP5, GLA, MAN2B2, HGFAC, KAZALD1, CTSL, SGSH, FST, C1RL, LOX, CLMP, TIMP1, HSPA13, SPARC, NID2, MFAP2, CRIM1, DKK3, DSG1, NHLRC3, FUCA2, NECTIN2, CST6, CNTN3, GUSB, SMPDL3A, BGN, NRCAM, PLA2G15, SIAE, PTPRM, PLXDC2, COL15A1, BCHE
Column: MOL2-16-3107-s004.xlsx-M_-_secreted_sig_molecules-MPAF

Genes (285): PSG2, CST3, SECTM1, C1RL, DCN, COL5A1, CRIM1, PCDHGA11, ADAM10, QPCT, ENG, CD109, PLBD2, CPQ, TMEM25, IGF2, TIMP1, DNASE2, FSTL3, DCBLD1, CLEC11A, MXRA8, GAS1, HLA-A, SERPINF1, EFEMP1, C1S, HAPLN3, FGFR1, HEXA, MINPP1, PRSS23, PLAUR, PLXNB2, SPON2, P3H1, SUMF1, IGFBP4, PCOLCE, DPT, CTSO, ITGA4, FKBP14, PPT2, CSF1, GNS, FBN1, CA12, TIMP3, NEGR1, GRN, PODN, COL12A1, TFPI2, BGN, MAN2B1, MFAP5, NBL1, PLTP, CPA4, GPC6, SERPINB2, LTBP1, EMILIN1, ENPP2, IGFBP7, CD59, PTPRM, PSG1, NAGLU, CCN1, FBLN5, C4A, SEMA5A, COL6A1, PTPRG, HAPLN1, AXL, OAF, ITGA5, CD44, OSMR, FKBP9, SEMA7A, CDH6, IGFBP6, CTSZ, C4B, SDF4, MAN2B2, PTGDS, QSOX1, OLFML2A, COL5A2, SERPING1, NOTCH2, FKBP7, GLA, LGALS3BP, EFEMP2, F10, CNTN3, PTGFRN, NT5E, CDH11, FBLN1, PSG5, PLOD3, NID2, IL6ST, TFPI, VASN, ARSA, MRC2, FUCA2, DPP7, PCDHGC3, DCBLD2, OGN, MFAP2, ADAM9, RNPEP, ECM1, SPOCK1, CTSC, BMP1, MBTPS1, IL1RAP, CTHRC1, MYDGF, COL15A1, SEMA3A, CCN2, CLN5, PLA2G15, MASP1, MMP2, BST1, IGFBP5, ADAMTSL1, COL6A2, PTK7, PCDHGA12, PSG3, TNC, SERPINB1, CES1, THBS1, ABHD14A, PDCD1LG2, CD276, PCSK9, TGFBI, ADGRD1, MEGF8, SERPINE2, MOXD1, SPARC, HLA-B, PCDHGA10, OMD, PSG4, SIAE, FN1, C1R, NLGN2, HSPG2, PDGFRA, RNASE4, SGSH, GINM1, PROS1, AGA, CTBS, PTPRK, CALU, JAG1, PROCR, FST, CEMIP, LAMC1, ACAN, FBLN2, GPC1, DKK1, PTX3, FKBP10, NRDC, JMJD8, MFGE8, FBN2, CRLF1, TINAGL1, PI16, PCDH18, KAZALD1, NID1, NLGN1, ITIH5, LAMB2, NHLRC3, TWSG1, MANBA, FAT4, LAMA4, LGMN, IGFBP3, LIPA, COL1A1, CCDC80, NRP1, ARSB, CDH13, FLRT2, NAGA, DAG1, CLSTN1, SOD3, RGMB, ULBP2, TGFBR3, BTD, TPP1, PRCP, HSPA13, LRP6, SIRPA, H6PD, B2M, ITGA2, COL1A2, TNFRSF11B, OLFML3, TPBG, FAM20A, LOXL2, MFAP4, CTSL, CD248, CTSA, CDH2, VCAN, ICOSLG, CPE, FMOD, GAS6, EPHB6, CD14, IDS, SERPINE1, NPC2, APOD, SEMA3B, POSTN, EPHA4, TIMP2, ISLR, ALCAM, ERAP1, SVEP1, RCN3, CTSB, DKK3, NTM, GUSB, RECK, PDGFRB, PAM, LOXL3, LOX, PLOD1, SEMA4B, CSPG4, ATRN, ANTXR1, A2M, FSTL1, SDC4, LOXL1, OLFML2B, LRP1, PKHD1, ATP6AP2, SMPDL3A, COL6A3
Column: MOL2-16-3107-s004.xlsx-M_-_secreted_sig_molecules-HVHF2

Paper: PMC9441004 (part 2 of 4)
